Source: Rummagene, which extracts columns of genes from supplementary tables. Genes are given as human symbols even where the study used another organism, and not in the table's order.

Genes (1671): AARS1, AARSD1, ABCA3, ABCE1, ABCF1, ABCF2, ABI1, ABLIM1, ABR, ACAA2, ACADM, ACBD5, ACO1, ACO2, ACP3, ACSL4, ACTB, ACTG1, ACTL6A, ACTR3B, ACVR2B, ADAMTS1, ADAMTS20, ADAMTS3, ADAMTS6, ADAMTS9, ADAP1, ADGRL3, ADGRV1, ADH5, ADM, ADM2, ADNP2, ADORA2B, ADRM1, ADSL, ADSS2, AFF4, AGFG2, AGPAT1, AGPAT5, AIF1L, AIMP1, AJAP1, AK2, AKAP9, AKIRIN1, ALDH18A1, ALDH4A1, ALDH7A1, ALX3, AMD1, AMOTL1, AMOTL2, ANAPC16, ANAPC2, ANK3, ANKHD1, ANKLE1, ANKRD11, ANKRD49, ANKS1A, ANO1, ANP32B, ANP32E, ANXA2, AP2A2, APC, APOD, APOOL, APP, APPBP2, APRT, ARF3, ARHGAP21, ARHGAP24, ARHGAP33, ARHGDIG, ARHGEF10, ARHGEF17, ARHGEF25, ARHGEF9, ARID2, ARID3A, ARID4B, ARID5B, ARK2C, ARL4A, ARL4C, ARMC6, ARMCX2, ARPC1B, ASNS, ASPM, ASTN1, ATF3, ATF4, ATIC, ATOX1, ATP11B, ATP1A1, ATP23, ATP2A2, ATP5MC1, ATP5ME, ATP5MK, ATP6V1A, ATP9B, ATPSCKMT, ATR, ATRAID, ATXN10, ATXN7L3B, AUTS2, AXIN2, B3GALT6, B4GALNT4, BAG2, BAHCC1, BAIAP2, BANF1, BARHL2, BATF3, BAZ2B, BCAM, BCAS2, BCAT1, BCL2, BCL7C, BCLAF1, BCOR, BEX1, BEX3, BHLHE41, BLM, BLMH, BLOC1S2, BMF, BMPR1A, BMS1, BNIP1, BNIP3L, BOC, BOD1L1, BOK, BOLA1, BOLA2, BOP1, BRCA2, BRSK2, BTF3, BTF3L4, BUB1B, BUD23, C1QBP, CACHD1, CACNA1A, CACNA1B, CACYBP, CAD, CADM1, CADPS, CALCOCO1, CALM1, CALN1, CALR, CAMK2D, CAND1, CARS1, CASZ1, CBARP, CBLB, CBLN1, CBR1, CBR4, CBX3, CCDC160, CCDC177, CCDC18, CCDC25, CCDC62, CCN2, CCNA2, CCND1, CCND2, CCNE1, CCNE2, CCNJL, CCT3, CCT8, CD320, CDC14B, CDC42, CDH2, CDH6, CDK1, CDK11B, CDK12, CDK5RAP2, CDK6, CDKN1A, CDON, CDV3, CEBPB, CENATAC, CENPA, CENPB, CENPE, CENPF, CEP170B, CEP290, CERS2, CERS4, CES5A, CETN2, CFAP20, CFC1, CFDP1, CGREF1, CHAC1, CHCHD2, CHCHD4, CHGA, CHORDC1, CHRAC1, CHTF8, CIAPIN1, CIBAR2, CIT, CKB, CKS1B, CKS2, CLASP1, CLIC1, CLK1, CLNS1A, CLPP, CLUH, CMC2, CNBP, CNIH1, CNN2, CNN3, CNOT3, CNOT6L, CNPY1, CNPY2, CNTNAP2, COA4, COBL, COL18A1, COL1A2, COL2A1, COL4A5, COMMD3, COMTD1, COQ5, COQ9, COX18, COX5A, COX7C, COX8A, COXFA4L2, CPM, CPNE5, CPNE8, CRABP1, CRABP2, CRCP, CRCT1, CREBBP, CRLF3, CRNKL1, CROCC, CSE1L, CSNK1E, CSNK1G3, CSNK2A2, CST3, CTDSP1, CTH, CTHRC1, CUL7, CX3CL1, CYB5R1, CYB5R5, CYBA, CYC1, CYCS, CYP20A1, CYP51A1, DBN1, DBT, DBX2, DCAF1, DCAF12L1, DCAF17, DCC, DCHS1, DCTD, DCTN2, DCTPP1, DCUN1D5, DDA1, DDC, DDIT3, DDIT4, DDX1, DDX18, DDX21, DDX27, DDX39A, DDX3X, DDX3Y, DDX42, DDX5, DDX50, DDX54, DEK, DENR, DESI2, DGAT2, DHCR24, DHX32, DIDO1, DKC1, DLC1, DLEU7, DLG1, DLL1, DMBX1, DMRT3, DNAJB11, DNAJB4, DNAJC2, DNAJC21, DNAJC7, DNAJC8, DNMT3B, DNPEP, DOCK1, DPH3, DPH5, DPH6, DPYSL2, DRG2, DSN1, DSP, DST, DSTN, DTNA, DTX4, DTYMK, DUSP19, DUSP9, DYNC1LI1, DYRK1B, DZIP3, E2F3, E2F4, EBNA1BP2, ECHS1, ECSIT, EDARADD, EDN1, EEF1A1, EEF1B2, EEF1D, EEF1E1, EEF1G, EEF2, EEF2K, EFNA2, EFNA3, EFNA5, EFTUD2, EGLN3, EHBP1L1, EHMT1, EIF1, EIF1AD, EIF1AX, EIF2B3, EIF2S1, EIF2S2, EIF3C, EIF3F, EIF3H, EIF4A2, EIF4EBP1, EIF4G2, EIF5, EIF5A, EIF5B, EIF6, ELAC2, ELF4, ELL, ELOB, ELOF1, ELOVL4, ELP5, EMC7, EMP1, EN1, EN2, ENAH, ENO2, ENPP2, ENTPD6, EPHA7, EPHA8, EPHB1, EPOR, EPRS1, ERC1, ERH, ERO1A, ESF1, EVI5, EXOC4, EXOC6, EXOSC2, EXOSC3, EXOSC5, EXOSC7, EXOSC9, EXT1, EZH2, EZR, FABP7, FAIM, FAM110D, FAM111A, FAM114A2, FAM162A, FAM193A, FAM220A, FARP1, FAT1, FBF1, FBL, FBRSL1, FBXL17, FBXW5, FEN1, FGF18, FGF5, FGF8, FGFBP3, FGFR2, FGL2, FHOD3, FIGN, FKBP1A, FKBP2, FKBP3, FKBP5, FLRT3, FLYWCH2, FNTA, FOLR1, FOXA2, FOXB1, FOXD1, FOXD4, FOXJ3, FOXN3, FOXP1, FOXP4, FPGS, FRA10AC1, FREM1, FRMD4A, FRS2, FST, FTH1, FTL, FUBP1, FXR1, FZD10, FZD2, FZD3, FZD7, FZD9, G0S2, GABARAP, GADD45A, GAL, GALK1, GALNT11, GALNT7, GAPDH, GAR1, GAREM2, GART, GAS1, GATB, GATD1, GBX2, GCAT, GCH1, GCHFR, GCSH, GDAP2, GEMIN2, GFER, GFRA1, GHITM, GID4, GIPC1, GJA1, GJC1, GLI1, GLI3, GLIPR2, GLMP, GLRX, GLRX5, GLT8D1, GLUL, GNA12, GNA14, GNAO1, GNAS, GNB2, GNL3, GNL3L, GNPNAT1, GOSR1, GOT1, GOT2, GPC3, GPM6A, GPR153, GPSM2, GPT2, GPX3, GRB10, GRB14, GRB2, GRIA3, GRINA, GSC2, GSDME, GSE1, GSK3B, GTF2H1, GTF3C6, GTPBP4, GUK1, GYS1, GZF1, H1-0, H1-1, H1-10, H1-4, H2AX, H3-3A, H3C3, H3C4, HACD1, HADHB, HAS2, HAUS1, HAX1, HCK, HDAC4, HDHD3, HDLBP, HEATR3, HEG1, HELB, HELLS, HELQ, HEPH, HERC1, HERPUD1, HES1, HES3, HES5, HESX1, HEXIM1, HHIP, HIKESHI, HINT1, HINT2, HIPK2, HIRIP3, HK2, HMGB1, HMGN1, HMGXB4, HMOX1, HNRNPA3, HNRNPAB, HNRNPDL, HNRNPF, HNRNPH2, HNRNPK, HNRNPM, HNRNPR, HOMEZ, HOPX, HSD11B2, HSD17B8, HSPA4L, HSPA8, HSPA9, HSPD1, HSPE1, HUS1, HYCC1, IARS1, ID2, IDE, IDI1, IER5, IFI30, IFRD1, IFRD2, IFT27, IFT46, IGDCC3, IGF2BP3, IGFBP2, IGFBP5, IGFBPL1, IGSF21, IK, IL12RB1, IL17RD, ILDR2, ILF3, IMMP1L, IMMT, IMPA1, INCENP, INO80D, INSIG1, INTS3, INTS6L, IPMK, IQGAP1, IQGAP2, IRF2BPL, IRGQ, IRS4, IRX1, IRX2, IRX3, IRX5, ISOC1, ITCH, ITGB8, ITSN1, IVNS1ABP, JAG2, JAM2, JARID2, JDP2, JKAMP, JMY, JPH1, KANK1, KATNBL1, KCNA1, KCNA5, KCNE1, KCNE3, KCNH8, KCNQ3, KCTD12, KCTD15, KDM2A, KDM2B, KDM5D, KDM7A, KHDRBS3, KIF1B, KIF22, KIF2C, KIF4A, KIN, KIRREL1, KIT, KLF15, KLF3, KLHL14, KLHL29, KLHL9, KMT2A, KMT2E, KNOP1, KNSTRN, KPNA1, KPNA3, KPNB1, KRCC1, KRTCAP2, KRTCAP3, KXD1, KYAT3, LARP4, LARS1, LDAH, LDLR, LFNG, LGI1, LIAS, LIN28A, LIN52, LIX1, LLPH, LMAN1, LMNTD2, LMO1, LMO3, LMX1A, LMX1B, LOXL1, LPL, LRATD2, LRBA, LRIF1, LRP1, LRP2, LRRC10B, LRRC23, LRRC8B, LRRC8C, LRRC8D, LRRK2, LRRTM3, LSM12, LTN1, LTV1, LY6E, LYAR, LYPD2, LYPD6, M6PR, MAB21L2, MACF1, MACROH2A1, MAD1L1, MAEA, MAF1, MAGED1, MAGED2, MAGI3, MAML2, MAML3, MAN2A1, MAOB, MAP1B, MAP1LC3A, MAP1LC3B, MAP2K6, MAP4K5, MAPRE2, MARCKS, MARK3, MARK4, MAST4, MAT2A, MAT2B, MCAT, MCF2L, MCL1, MCM2, MCRIP2, MDC1, MDK, MDN1, MED13L, MED22, MED25, MED6, MEIS1, MEIS2, MEN1, MEST, METAP2, METTL1, METTL27, MEX3A, MEX3B, MEX3C, MFAP2, MFSD6, MIA2, MID1, MID1IP1, MIDN, MKI67, MKNK2, MKRN1, MLEC, MLF2, MLLT3, MMAB, MMD, MMP17, MND1, MOB1A, MORF4L2, MPHOSPH10, MRAS, MRFAP1, MRPL11, MRPL12, MRPL14, MRPL19, MRPL20, MRPL28, MRPL42, MRPL51, MRPL57, MRPS10, MRPS23, MRPS25, MRPS5, MRTO4, MSI1, MSI2, MSMO1, MSX1, MT-ND3, MTAP, MTBP, MTCL1, MTCL3, MTDH, MTFR1, MTHFD1, MTHFD2, MTSS1, MTTP, MTUS1, MYBBP1A, MYCL, MYCN, MYDGF, MYEF2, MYL6, MYLK, NAA10, NAA16, NAB2, NADK, NADK2, NAF1, NANOS1, NARS1, NAV1, NAV2, NCAPH2, NDC80, NDNF, NDUFAF6, NECAP1, NEDD1, NEDD8, NEK1, NELL2, NES, NET1, NEUROG1, NEXN, NFE2L1, NFX1, NGRN, NHP2, NHSL1, NINJ1, NIP7, NIPBL, NIT2, NKD1, NKX2-3, NKX6-1, NKX6-2, NLK, NMD3, NME1, NME2, NMT1, NMT2, NOLC1, NOP10, NOP14, NOP2, NOP56, NOP58, NOS1AP, NOTCH3, NOVA1, NPNT, NPRL3, NPTX2, NR2C2AP, NR2F1, NR2F2, NRIP1, NRP1, NRP2, NRXN2, NSA2, NSD1, NSMCE1, NSMCE3, NSUN2, NSUN5, NT5C, NT5C3A, NTF3, NTNG1, NTRK3, NUAK2, NUCLEOLIN, NUDC, NUDT5, NUDT6, NUP88, NUTF2, NVL, OAZ1, ODC1, ODF2L, OGFRL1, OGT, OLA1, OPTN, ORC6, OSBPL1A, OSBPL2, OSTC, OTUD6B, OTULIN, OTX1, OTX2, P3H2, P4HA1, P4HA2, PA2G4, PABPC1, PACC1, PACS1, PAFAH1B2, PALLD, PAN3, PAPPA, PAPSS1, PARK7, PARN, PAX2, PAX3, PAX5, PAX6, PAX7, PAX8, PBDC1, PCBP3, PCDH17, PCDH8, PCF11, PCK2, PCLO, PCM1, PCMTD1, PCNA, PCNP, PCSK1N, PDAP1, PDCD11, PDCD4, PDCD6, PDE7A, PDGFRL, PDHA1, PDIA6, PDK1, PDLIM4, PDLIM5, PDRG1, PDS5B, PDSS2, PDZD4, PEBP1, PEG10, PEG3, PEX13, PFDN1, PFDN2, PFN1, PGD, PHACTR4, PHB1, PHB2, PHF10, PHF14, PHF21A, PHF5A, PHF7, PHLDA1, PHLDA2, PIAS1, PIGP, PIGQ, PIK3CA, PIK3R3, PIM1, PIM2, PIM3, PIN1, PIP5KL1, PITHD1, PITPNB, PITPNC1, PKDCC, PKN1, PKNOX2, PKP4, PLAG1, PLAGL1, PLAT, PLCH1, PLD5, PLEKHA1, PLEKHG1, PLEKHG2, PLEKHJ1, PLIN3, PMF1, PMVK, PNN, PNO1, POLE4, POLR1B, POLR1D, POLR1G, POLR2E, POLR2F, POLR2G, POLR2L, POLR3G, POMP, POP5, POU3F2, POU5F1, PPA1, PPARGC1B, PPAT, PPIA, PPIE, PPM1G, PPM1L, PPP1CC, PPP1R10, PPP1R11, PPP1R14B, PPP1R15A, PPP1R1A, PPP2R1B, PPP2R5E, PRCC, PRDX1, PRDX3, PRDX4, PRDX6, PRKAR2B, PRKCH, PRMT1, PRMT5, PRMT7, PROKR1, PRP4K, PRPF18, PRPS1, PRPS2, PRR5, PRR5L, PRR7, PRRX2, PRTG, PSAT1, PSKH1, PSMA2, PSMA3, PSMA4, PSMB10, PSMB3, PSMB5, PSMC3IP, PSMC4, PSMC5, PSMC6, PSMG3, PSPH, PTCD3, PTCH1, PTCH2, PTDSS2, PTEN, PTGES3, PTH1R, PTMA, PTPN13, PTPN14, PTPN2, PTPRG, PTRH2, PUM2, PUM3, PURA, PWP1, PWWP3B, PYCARD, PYGL, RAB34, RABEP1, RABEPK, RABGGTB, RAC3, RACK1, RAD21, RADIL, RAE1, RAET1E, RAI14, RAI2, RAMP2, RAMP3, RAN, RANBP9, RAPH1, RARB, RASA1, RASEF, RASGRP2, RASSF3, RAVER2, RB1CC1, RBBP7, RBM11, RBM22, RBM26, RBM28, RBPMS2, RCAN2, RCBTB1, RCN3, RCSD1, RDH10, RDX, RELL1, RER1, RERE, REXO2, REXO4, RFX3, RFX4, RGS2, RHNO1, RHOB, RIC8B, RICTOR, RIPK2, RMND5B, RND3, RNF152, RNF157, RNF167, RNF19B, RNMT, ROBO1, ROBO2, ROMO1, ROPN1L, ROR1, RPA3, RPF1, RPF2, RPL10, RPL10A, RPL11, RPL12, RPL13, RPL14, RPL15, RPL17, RPL18, RPL18A, RPL21, RPL22, RPL23, RPL23A, RPL26, RPL27, RPL27A, RPL28, RPL29, RPL3, RPL30, RPL32, RPL34, RPL35, RPL35A, RPL36A, RPL37, RPL38, RPL4, RPL41, RPL5, RPL6, RPL7, RPL7A, RPL8, RPL9, RPLP0, RPLP1, RPN1, RPS10, RPS11, RPS12, RPS13, RPS14, RPS15, RPS15A, RPS16, RPS17, RPS18, RPS19, RPS20, RPS21, RPS23, RPS24, RPS25, RPS27A, RPS27L, RPS28, RPS29, RPS3, RPS4X, RPS5, RPS6, RPS6KA3, RPS7, RPS8, RPS9, RPSA, RRP1, RRP12, RRP8, RRP9, RRS1, RSL1D1, RSL24D1, RTN3, RUFY3, RUVBL1, RUVBL2, RXYLT1, RYBP, S100A6, SAFB, SALL2, SAMD5, SARNP, SAV1, SCAF1, SCAPER, SCARB1, SCD5, SCG5, SCLT1, SCUBE1, SDC2, SDC3, SDF2L1, SDHAF4, SDK2, SDR39U1, SEC61G, SECISBP2, SEH1L, SELENOK, SELENOS, SEMA3A, SEMA3C, SEPTIN11, SEPTIN7, SERBP1, SERPINH1, SESN2, SESN3, SET, SF3B5, SFI1, SFR1, SFRP1, SH3BP1, SHISA8, SHMT2, SIAH2, SIGMAR1, SIN3B, SINHCAF, SIPA1L1, SIPA1L2, SIRT2, SKAP1, SKIDA1, SKP1, SLC16A1, SLC16A3, SLC19A1, SLC1A2, SLC1A3, SLC1A4, SLC1A5, SLC20A1, SLC20A2, SLC25A33, SLC25A5, SLC27A2, SLC29A1, SLC30A3, SLC35B1, SLC35C1, SLC35H1, SLC38A11, SLC38A2, SLC38A4, SLC39A13, SLC39A7, SLC3A2, SLC49A4, SLC4A7, SLC7A1, SLC7A3, SLC7A5, SLF1, SLIT2, SLITRK6, SLTM, SMAD3, SMAP2, SMARCA1, SMARCA4, SMARCE1, SMC1B, SMC4, SMDT1, SMIM13, SMIM19, SMIM8, SMN1, SMS, SND1, SNN, SNRK, SNRPA1, SNRPC, SNRPD3, SNRPG, SNRPN, SNU13, SNUPN, SNX17, SOD2, SORBS2, SOS1, SOX11, SOX12, SOX18, SOX21, SOX3, SOX6, SP8, SP9, SPATA13, SPATA6, SPG21, SPON1, SPRED3, SPRY1, SPRY2, SPRYD7, SPSB4, SRC, SRCIN1, SREBF2, SREK1, SRGAP3, SRM, SRP14, SRP19, SRPK1, SRPK2, SRPRB, SRSF1, SRSF2, SRSF3, SRSF6, SSBP3, SSR1, SSU72, ST13, ST6GAL1, STAG3, STARD4, STEAP3, STIP1, STK3, STMN2, STOML1, STOX2, STRAP, STX2, SUGT1, SUMO2, SURF6, SWI5, SWT1, SYMPK, SYNE2, SYNGR2, SYP, SYT7, TACC3, TAGLN, TAGLN2, TAL2, TALDO1, TANC2, TARDBP, TARS1, TASOR, TAX1BP1, TBC1D10B, TBCC, TBL1XR1, TCAF1, TCEAL1, TCERG1, TCF4, TCOF1, TEAD1, TECR, TEN1, TENM3, TENM4, TEX10, TEX9, TFAP2A, TFDP1, TFRC, TGFB1, THNSL1, THNSL2, THOP1, THYN1, TIA1, TIAM1, TIMM13, TIMM17A, TIMM17B, TIMP3, TIMP4, TIPARP, TLCD3B, TLE5, TLK1, TLX2, TMA16, TMCO1, TMED5, TMEM106C, TMEM127, TMEM132C, TMEM132E, TMEM147, TMEM14C, TMEM158, TMEM165, TMEM168, TMEM203, TMEM256, TMEM259, TMEM260, TMEM38B, TMEM39B, TMEM47, TMEM64, TMEM97, TMSB10, TNFRSF11A, TNKS2, TNNT3, TNRC18, TNS3, TOMM22, TOMM40, TOMM5, TOMM7, TOMM70, TOP2A, TOP2B, TOX3, TPBG, TPD52L1, TPP2, TPT1, TPX2, TRA2B, TRAIP, TRAPPC1, TRAPPC6A, TRIB3, TRIL, TRIM2, TRIM32, TRIM35, TRIM37, TRIM54, TRIM56, TRIM71, TRIM9, TRIO, TRIP13, TRMT112, TRPS1, TSC22D1, TSEN15, TSKU, TSPAN13, TSPAN18, TSPAN33, TSPAN4, TTC3, TTYH3, TUBB, TUBB4B, TUNAR, TXN2, TYW2, U2AF1, U2SURP, UBB, UBC, UBE2E3, UBE2F, UBE2H, UBE2K, UBE2QL1, UBE2R2, UBE2V2, UBL3, UBQLN2, UBTF, UBXN11, UCHL1, UCHL3, UCK2, ULK2, UNC13B, UNC5C, UNG, UQCRQ, URI1, USP15, USP19, USP29, USP34, USP36, USP8, UTP11, UTP14A, UTP14C, UTP20, UTP4, UTRN, UTY, UVSSA, VANGL1, VAPA, VCAN, VDAC1, VDAC2, VEGFA, VIM, VKORC1L1, VMA22, VSNL1, WASF2, WBP1, WBP4, WDR12, WDR18, WDR19, WDR36, WDR43, WDR45B, WDR46, WDR70, WDR77, WDR81, WFIKKN1, WIPI1, WLS, WNK1, WNT1, WNT4, WNT5A, WNT7B, WNT8B, WNT9A, WSCD1, WWC2, WWTR1, XKR5, XPO4, XPOT, YAE1, YARS1, YARS2, YBX3, YDJC, YLPM1, YRDC, YWHAE, YWHAQ, ZBTB16, ZBTB20, ZBTB21, ZC3H15, ZC3H4, ZC3H6, ZCCHC10, ZCCHC18, ZCCHC9, ZDBF2, ZFAND1, ZFAND5, ZFHX2, ZFHX3, ZFHX4, ZFP36L1, ZFP62, ZFYVE21, ZGRF1, ZIC1, ZIC2, ZIC3, ZIC4, ZIC5, ZMYM4, ZMYND19, ZNF106, ZNF219, ZNF260, ZNF318, ZNF423, ZRANB1, ZRANB2, ZRANB3, ZSWIM5, ZSWIM6, ZWINT
Column: elife-102819-supp10.xlsx-midbrain-R1-gene

Genes (1758): AAMP, ABCF1, ABHD16A, ABI2, ABLIM1, ACAA2, ACO1, ACSL4, ACTB, ACTC1, ACTG1, ACTL6A, ADAM12, ADAMTS1, ADCY1, ADGRL2, ADGRL3, ADGRV1, ADM, ADRA1A, AFDN, AFF1, AFF3, AFF4, AHDC1, AHSA1, AIMP1, AJAP1, AK6, AK7, AKAP12, AKAP13, AKAP7, AKAP9, ALDH1L2, ALDH7A1, ALDOA, ALG13, ALG2, ALYREF, AMD1, AMN, AMN1, ANAPC11, ANAPC15, ANGPT1, ANKRD11, ANKRD12, ANO1, ANP32B, ANP32E, ANTKMT, ANXA2, ANXA9, AP2A1, AP3B1, APBB1, APELA, APEX1, API5, APLP2, APOC1, APOE, APOOL, APRT, AQP11, ARF3, ARHGAP24, ARHGAP33, ARHGEF10, ARID3A, ARID3B, ARID4B, ARL13B, ARL4A, ARL4C, ARL6IP1, ARL6IP4, ARL8B, ARMCX2, ARPC1A, ARPC5L, ARPP19, ARRDC3, ARRDC4, ASGR2, ASPM, ATF7IP, ATIC, ATOX1, ATP1B1, ATP2A2, ATP5F1B, ATP5F1D, ATP5F1E, ATP5IF1, ATP5MC1, ATP5MC3, ATP5ME, ATP5MF, ATP5MG, ATP5MK, ATP5PF, ATP6V0D1, ATP6V1E1, ATP8A1, ATR, ATRAID, AXIN2, B4GALT2, B4GALT6, BACH1, BANF1, BARX2, BASP1, BATF3, BAX, BAZ2B, BCAT1, BCAT2, BCKDHB, BCL2, BCOR, BDH2, BEND3, BET1, BEX1, BHLHE41, BICRA, BIK, BLM, BLMH, BMPR1A, BNC2, BNIP3L, BOC, BOK, BOLA2, BOLA3, BRD2, BRD8, BRF2, BRIX1, BRK1, BSG, BTBD10, BTG3, BUD23, BZW1, BZW2, C12orf57, C1QBP, CABP7, CACHD1, CACNA1G, CACYBP, CAD, CADM1, CALD1, CALM1, CALR, CAMK2D, CAMK2G, CAND2, CAPRIN1, CARD19, CARD6, CASZ1, CBFA2T3, CBLN1, CBS, CBX1, CBX3, CBX5, CCBE1, CCDC124, CCDC137, CCDC160, CCDC166, CCDC177, CCDC18, CCDC191, CCDC77, CCN2, CCND1, CCND2, CCNE1, CCNE2, CCNI, CCZ1, CD24, CD63, CDC23, CDC26, CDC34, CDC42SE2, CDCA3, CDCA7L, CDH11, CDH2, CDH20, CDK2AP1, CDK5RAP2, CDK6, CDON, CDV3, CECR2, CELF2, CENPF, CEP164, CEP70, CERCAM, CETN2, CETN3, CFC1, CFDP1, CFL1, CGGBP1, CGRRF1, CHCHD1, CHCHD2, CHCHD4, CHD1, CHD2, CHD3, CHD4, CHD6, CHD7, CHM, CHORDC1, CHSY1, CHUK, CIAPIN1, CIMAP1B, CISD1, CIT, CITED1, CITED2, CIZ1, CKB, CKS1B, CLEC2L, CLIC1, CLIC6, CMAS, CMC1, CMTM7, CMTM8, CNBP, CNDP2, CNIH1, CNN3, CNOT3, CNTD1, CNTFR, CNTNAP2, COA8, COL12A1, COL18A1, COL1A2, COL23A1, COL4A1, COMMD9, COPS9, COQ8A, COQ9, COX16, COX17, COX18, COX5A, COX6C, COX7A2, COX7A2L, COX7C, COXFA4, CPN1, CPNE5, CPSF4L, CRABP1, CRABP2, CRELD2, CRMP1, CRNKL1, CRTAC1, CRY2, CRYZ, CSE1L, CSRP2, CTCF, CTH, CTHRC1, CTNNA2, CTNND2, CTSA, CTSF, CTSL, CTTNBP2, CUL7, CUX1, CWC22, CX3CL1, CXADR, CXXC5, CYB5A, CYC1, CYCS, CYP26B1, CYP46A1, CYP51A1, DAAM1, DAD1, DAND5, DAP, DARS1, DBI, DBX1, DBX2, DCAF12, DCAF4, DCAF7, DCAF8, DCLK1, DCTN1, DCTPP1, DCUN1D5, DDAH2, DDC, DDHD2, DDIT4, DDX1, DDX18, DDX19A, DDX21, DDX39A, DDX3Y, DDX5, DEAF1, DECR1, DEK, DENR, DEPDC1, DERA, DGKK, DHCR24, DHCR7, DHX15, DHX9, DIMT1, DIO3, DKC1, DLC1, DLEU7, DLGAP4, DLL1, DLX5, DMD, DNAJA1, DNAJA2, DNAJB11, DNAJB6, DNAJC11, DNAJC12, DNAJC17, DNAJC21, DNAJC3, DNM3, DNMT3B, DNPH1, DOCK9, DOHH, DPH3, DPY30, DPYSL3, DPYSL5, DRD2, DROSHA, DSP, DSTN, DTNA, DTYMK, DUSP4, DUT, DYNC1I2, DYNC1LI2, DYNC2I2, DYNLL1, DYNLL2, DYNLRB2, DYNLT3, DYRK3, DZIP3, E2F2, EBNA1BP2, EBPL, EDA2R, EDF1, EDN1, EDNRB, EEF1A1, EEF1AKMT1, EEF1B2, EEF1D, EEF1E1, EEF1G, EEF2, EEF2K, EFL1, EFNA3, EFNA4, EFNA5, EFNB1, EFNB2, EGR2, EHBP1L1, EHMT1, EID1, EIF1, EIF1AX, EIF1B, EIF2S1, EIF2S2, EIF3F, EIF3H, EIF4B, EIF4E, EIF4EBP1, EIF4G2, EIF5, EIF5A, EIF5B, ELAVL2, ELFN1, ELMO1, ELOB, ELOC, ELOVL6, EML1, EML4, EMX2, ENC1, ENTREP1, EP400, EPB41L2, EPHA4, EPHA7, EPHA8, EPOR, EPRS1, ERGIC3, ERH, ERI3, ERLIN2, ETF1, ETFB, ETV1, EVI5, EVL, EXOC4, EXOSC1, EXOSC2, EXOSC3, EXOSC7, EXOSC8, EZR, FABP5, FAF1, FAHD2A, FAM110B, FAM110D, FAM133B, FAM168A, FAM171A2, FAM181B, FAM193A, FASN, FASTKD4, FAT1, FAU, FBH1, FBLN1, FBLN2, FBN2, FBXW8, FCF1, FCHSD2, FDPS, FEZ1, FGF18, FGF3, FGF4, FGF5, FGF8, FGFR2, FGGY, FHDC1, FHL1, FHOD3, FIG4, FIGN, FIGNL2, FKBP11, FKBP1A, FKBP3, FKBP4, FKBP5, FLRT3, FLT1, FN3K, FNDC3B, FNTA, FOLR1, FOXA2, FOXD1, FOXD3, FOXE1, FOXO1, FOXP1, FREM1, FREM2, FST, FTL, FTSJ3, FUBP1, FUT8, FXR1, FXYD2, FYRD1, FZD1, FZD10, FZD2, FZD9, G2E3, GABARAP, GABRG1, GAL, GAL3ST1, GAPDH, GART, GAS1, GAS2L3, GATA6, GCAT, GCSH, GDF10, GDNF, GIGYF1, GINS4, GIT1, GJA1, GJB3, GKAP1, GLCE, GLI1, GLI3, GLRX5, GLT8D1, GLUL, GMNN, GMPS, GNA14, GNAS, GNB2, GNG13, GNL3, GOLGB1, GOLM1, GORAB, GOT1, GPR153, GPRASP3, GPX1, GRB10, GRB14, GREB1L, GREM1, GRINA, GRN, GRPEL1, GSPT1, GSR, GSTM2, GSTZ1, GTF2A2, GTF2H5, GTPBP4, GUK1, H1-1, H1-5, H2AC12, H2AJ, H2AX, H2AZ1, H2AZ2, H3-3A, H3-3B, H3C1, H3C7, H4C1, HACD3, HAGH, HAPLN3, HAS2, HAT1, HAX1, HBP1, HCK, HDAC4, HEATR3, HEBP1, HELLS, HELZ, HES1, HES3, HES5, HES6, HIF1A, HIGD1A, HINT2, HIVEP2, HJURP, HK2, HMG20A, HMGA1, HMGB1, HMGCR, HMGCS1, HMGN1, HMGN2, HMOX1, HNRNPAB, HNRNPDL, HNRNPF, HNRNPK, HNRNPM, HNRNPUL1, HOOK3, HOXA2, HOXA3, HOXB1, HOXB2, HOXD3, HPRT1, HRAS, HS2ST1, HS3ST1, HS3ST3B1, HSD11B2, HSD17B8, HSP90AB1, HSP90B1, HSPA13, HSPA4, HSPA5, HSPA8, HSPD1, HSPE1, ID1, ID3, IDH2, IDH3G, IDI1, IFFO2, IFITM1, IFITM3, IFRD1, IFT25, IFT81, IGBP1, IGF2BP3, IGFBP2, IGFBP5, IGFBPL1, IHH, IKZF2, IL17RD, IL6ST, ILDR2, IMMP1L, INCENP, ING4, ING5, INO80B, INSIG1, INSR, IQGAP2, IRF1, IRF2BPL, IRX1, IRX2, IRX3, IRX4, IRX5, ISOC1, ISY1, ISYNA1, ITCH, ITGA6, ITGA9, ITGB3BP, ITGB8, ITPKB, JAG1, JAK2, JAM3, JPH4, JRK, JUN, KAT6B, KATNBL1, KCNA1, KCNE3, KCNK1, KCTD12, KDELR1, KDM2B, KDM3A, KDM4A, KDM5B, KDM5D, KDM6A, KDM7A, KDR, KHDRBS3, KIF18B, KIF1A, KIF1B, KIF4A, KIF5B, KLB, KLF10, KLF3, KLHDC8A, KLHL24, KLHL29, KLHL4, KMT2C, KMT2E, KNOP1, KNSTRN, KPNA1, KPNA3, KRCC1, L2HGDH, LAMA1, LAMP2, LAPTM4B, LARP4, LARP7, LDB2, LDHA, LDHB, LDLR, LGI2, LGMN, LHPP, LHX4, LLPH, LMO3, LMO4, LMX1A, LONRF2, LOXL2, LPAR1, LPAR4, LPP, LRATD1, LRATD2, LRP1, LRRC45, LRRC59, LRRCC1, LRRN1, LSM12, LSM2, LSM3, LSM4, LSM6, LSS, LY6H, LYAR, LZTS2, MAF, MAF1, MAFB, MAFF, MAGED1, MAGOHB, MAK16, MAML3, MANF, MAP1B, MAP2K6, MAP4K4, MAP7, MAPK3, MARVELD2, MAST4, MAT2A, MAT2B, MAU2, MCL1, MCM2, MCM3, MCM4, MCM7, MCRIP2, MDC1, MDGA1, MDH1, MDK, ME3, MECR, MED13L, MED25, MED8, MEIS1, MEIS2, MEOX1, MEST, MET, METAP2, METRN, METTL27, MGA, MGARP, MGMT, MIA2, MIB1, MID1, MID1IP1, MIF, MITD1, MKI67, MKKS, MKX, MLF2, MLLT3, MMP2, MPC1, MPC2, MPHOSPH8, MPV17, MREG, MRPL11, MRPL12, MRPL17, MRPL18, MRPL19, MRPL20, MRPL22, MRPL28, MRPL34, MRPL42, MRPL53, MRPL57, MRPS18B, MRPS21, MRPS22, MRPS26, MRPS28, MRPS33, MRPS6, MRTO4, MS4A7, MSI2, MSMO1, MSX1, MSX2, MT-ATP6, MT-CO1, MT-CO2, MT-CO3, MT-ND1, MT-ND2, MT-ND3, MT-ND4, MT-ND4L, MT-ND5, MT3, MTCL1, MTCL3, MTDH, MTF1, MTHFD1, MTHFD2, MTTP, MTURN, MVK, MXD4, MXRA7, MYBBP1A, MYCL, MYEF2, MYH10, MYL6, MYLK, MYO10, MYO5B, N4BP3, NAA10, NAA15, NAA35, NAB1, NAB2, NADK2, NAMPT, NARF, NARS1, NAV1, NAV2, NBEA, NCAM1, NCAPD2, NCAPH2, NCBP1, NDC80, NDNF, NDUFA3, NDUFA5, NDUFB5, NDUFC1, NEBL, NEDD4, NEDD8, NEDD9, NEFM, NEO1, NES, NET1, NF1, NFAT5, NFE2L2, NFKBIA, NFYB, NGF, NHERF1, NHP2, NID1, NID2, NIP7, NIPSNAP3B, NKX2-2, NKX2-3, NKX2-4, NKX6-1, NKX6-2, NLN, NME1, NME2, NME7, NMT1, NMT2, NOC3L, NOP10, NOP58, NPAS3, NPC2, NPDC1, NPM1, NPM3, NPRL2, NR2F1, NR2F2, NR6A1, NREP, NRG1, NRIP1, NRP1, NSA2, NSFL1C, NSG1, NSUN2, NT5DC2, NTN1, NTNG1, NTRK2, NUAK1, NUCLEOLIN, NUDC, NUMA1, NUTF2, NVL, OAZ1, ODAD4, ODC1, OGDH, OGT, OLA1, OLFM2, OLIG1, OLIG2, OMD, OPCML, OPTN, ORAI1, ORC2, ORC6, OSBPL1A, OSBPL5, OSBPL8, OST4, OSTC, OTUD7B, OTULIN, OXA1L, OXSR1, P3H2, PA2G4, PABPC1, PALM2AKAP2, PAPPA, PAPSS1, PARD3B, PARK7, PAX3, PAX6, PAX7, PBDC1, PCBP1, PCBP2, PCBP4, PCDH8, PCMTD2, PCNT, PCNX3, PCSK1N, PCYT2, PDAP1, PDCD11, PDCD5, PDE11A, PDGFA, PDGFRA, PDIA3, PDIA6, PDLIM4, PDXK, PDZD2, PDZD4, PEG10, PEG3, PET100, PFDN1, PFDN2, PFDN5, PFKL, PFN1, PFN2, PFN4, PGK1, PGS1, PHB2, PHC2, PHC3, PHF21A, PHF5A, PHKA2, PHLDA2, PHOX2B, PHPT1, PICALM, PIGN, PIGQ, PIK3C3, PIK3CD, PIK3IP1, PIM1, PIM2, PIMREG, PIN1, PIPOX, PITPNM2, PKM, PKN1, PLA2G12A, PLA2G7, PLAGL1, PLAT, PLAUR, PLBD2, PLCE1, PLCG1, PLCH1, PLEC, PLEKHA6, PLEKHJ1, PLGRKT, PLK3, PLK4, PLS3, PMP22, PNO1, PNPO, POLDIP2, POLR2C, POLR2D, POLR2G, POLR2H, POLR2I, POLR2K, POLR2L, POMP, POR, PORCN, POU3F1, POU3F3, POU5F1, PPA1, PPAN, PPAT, PPDPF, PPFIA4, PPIA, PPID, PPIE, PPIH, PPP1R14B, PPP1R3C, PPP1R9A, PPP2CA, PPP2R2B, PPP2R5A, PPP3CA, PRDM13, PRDX1, PRDX2, PRDX4, PRDX5, PRDX6, PREX1, PRKRA, PRMT1, PRODH2, PRP4K, PRPSAP1, PRR5, PRRX2, PRSS23, PSAP, PSMA2, PSMA3, PSMA7, PSMB3, PSMB5, PSMC3, PSMC3IP, PSMC4, PSMC5, PSMC6, PSMD12, PSMD4, PSMD6, PSMD7, PSPC1, PSRC1, PTBP3, PTCH1, PTCH2, PTEN, PTGES3, PTGR3, PTH1R, PTMA, PTN, PTOV1, PTPN13, PTPN2, PTPRS, PTPRZ1, PUF60, PUM3, PUS7, PXDC1, PXDN, PYGB, QKI, RAB10, RAB11FIP4, RAB20, RAB33A, RAB34, RAB3IP, RABAC1, RACK1, RAD50, RAD51, RAD9B, RALGPS2, RAMP2, RAN, RANBP1, RAP2B, RARB, RARS1, RASAL2, RASSF10, RASSF7, RAVER2, RB1CC1, RBBP4, RBBP7, RBFOX2, RBM22, RBM28, RBMXL1, RBP1, RBP4, RBPJ, RCBTB2, RCC1, RCN1, RDH10, RELL2, RERE, REST, REXO2, RFC3, RFLNB, RFX4, RGL1, RGMA, RGS11, RGS2, RGS9BP, RHOA, RHOBTB3, RHOC, RHPN2, RIMKLB, RIOK3, RLN1, RMND5B, RNF10, RNF14, RNF157, RNF168, RNFT1, RNH1, RO60, ROBO2, ROMO1, RPF2, RPGRIP1, RPL10, RPL10A, RPL11, RPL12, RPL13, RPL13A, RPL14, RPL15, RPL17, RPL18, RPL18A, RPL19, RPL21, RPL22, RPL22L1, RPL23, RPL23A, RPL26, RPL27, RPL27A, RPL28, RPL29, RPL3, RPL30, RPL32, RPL34, RPL35, RPL35A, RPL36A, RPL36AL, RPL37, RPL38, RPL4, RPL41, RPL5, RPL6, RPL7, RPL7A, RPL8, RPL9, RPLP0, RPLP1, RPN1, RPRM, RPS10, RPS11, RPS12, RPS13, RPS14, RPS15, RPS15A, RPS16, RPS17, RPS18, RPS19, RPS20, RPS21, RPS23, RPS24, RPS25, RPS27A, RPS27L, RPS28, RPS29, RPS3, RPS4X, RPS5, RPS6, RPS7, RPS8, RPS9, RPSA, RRAGD, RRAS2, RRM2, RRP1B, RRP9, RRS1, RSL1D1, RSL24D1, RSRC2, RTCA, RTN1, RTN3, RUFY1, RUFY3, RYBP, S100G, SACK1G, SALL1, SALL2, SALL4, SAMD4A, SARAF, SASS6, SAXO6, SCAND1, SCAPER, SCCPDH, SCD, SCD5, SCG5, SCLT1, SCN8A, SCOC, SCP2, SCRN1, SCUBE1, SCUBE2, SCYL3, SDC3, SDC4, SDF2L1, SDK2, SEC13, SEC14L2, SEC61B, SEC61G, SELENOH, SELENOM, SELENOS, SELENOW, SEMA3A, SEMA3C, SEMA4F, SEMA5B, SEPTIN3, SEPTIN6, SERBP1, SERF1A, SERINC5, SERTAD2, SESN3, SET, SETBP1, SF3B5, SFI1, SFR1, SFRP1, SFRP2, SFXN1, SGK1, SGK3, SHCBP1L, SHISA8, SHISA9, SHROOM2, SIN3B, SINHCAF, SIVA1, SKIC3, SKP1, SLAIN1, SLBP, SLC12A4, SLC16A3, SLC17A9, SLC1A2, SLC1A3, SLC1A4, SLC1A5, SLC25A3, SLC25A33, SLC25A4, SLC25A5, SLC27A2, SLC29A1, SLC2A1, SLC2A3, SLC30A3, SLC35B1, SLC35D2, SLC35G2, SLC37A4, SLC38A2, SLC39A7, SLC44A5, SLC4A7, SLC6A15, SLC71A2, SLC7A1, SLC7A7, SLIT2, SLTM, SMARCC1, SMC1A, SMC4, SMC5, SMCHD1, SMIM11, SMN1, SMO, SMOC1, SMS, SNAPC2, SNRK, SNRNP200, SNRNP25, SNRNP40, SNRPA1, SNRPB, SNRPC, SNRPD1, SNRPD2, SNRPD3, SNRPG, SNRPN, SNTB2, SNU13, SNX18, SNX2, SNX30, SON, SORCS3, SOX1, SOX11, SOX12, SOX18, SOX2, SOX21, SOX4, SP8, SPAG16, SPAG9, SPARC, SPART, SPATA13, SPATA6, SPC24, SPG21, SPSB1, SPTB, SPTBN1, SQLE, SREBF2, SRF, SRM, SRP19, SRP72, SRPK1, SRRD, SRRM1, SRRT, SRSF1, SRSF2, SRSF9, SSBP1, SSNA1, SSR4, SSU72, ST13, ST8SIA4, STARD4, STIP1, STK26, STMN2, STOX2, STRAP, STRBP, STUB1, STXBP4, STXBP5L, SUDS3, SULF1, SUMO1, SUMO2, SUSD4, SV2C, SWI5, SYMPK, SYNCRIP, SYNE2, SYNRG, SYT11, TACC2, TAF1B, TAGLN2, TALDO1, TANC2, TARDBP, TBC1D17, TBC1D9B, TBCB, TBCK, TBL1X, TBL1XR1, TCERG1, TCF12, TCF25, TCF4, TCHP, TCN2, TCP11L1, TDRKH, TEAD1, TECR, TENM4, TERF2, TET3, TFAP2C, TFDP2, TGDS, THBS1, THEM6, THOC7, TIAM1, TIMM10B, TIMM13, TIMM17A, TIMM8B, TIMP3, TIMP4, TIPIN, TJP1, TLCD1, TLCD3B, TLE1, TLE2, TLE3, TLE4, TLE5, TM2D3, TM7SF2, TM9SF1, TMA16, TMA7, TMEM108, TMEM117, TMEM123, TMEM147, TMEM14C, TMEM161B, TMEM17, TMEM183A, TMEM184C, TMEM205, TMEM237, TMEM238, TMEM256, TMEM47, TMEM59, TMEM88, TMEM8B, TMEM97, TMSB4X, TNFRSF10B, TNFRSF21, TNKS2, TNRC18, TNRC6B, TNRC6C, TNS3, TOMM20, TOMM22, TOMM40, TOMM5, TOMM6, TOMM7, TOP1, TOX3, TPBG, TPD52L1, TPM1, TPM3, TPP1, TPT1, TPX2, TRA2A, TRA2B, TRAF4, TRAPPC6A, TRIM2, TRIM35, TRIM41, TRIM71, TRPC4AP, TRPS1, TSC22D1, TSEN15, TSEN34, TSHZ1, TSHZ3, TSPAN14, TSPAN4, TSPAN7, TTC28, TTC3, TTC32, TUBB, TUBB2B, TUBG2, TUBGCP2, TWIST1, TXN2, TXNDC16, TXNDC17, TXNIP, TXNL1, TXNL4A, TXNRD1, U2AF1, UAP1L1, UBA2, UBASH3B, UBE2E2, UBE2I, UBE2K, UBE2M, UBE2N, UBE2V2, UBE3B, UBL3, UBL7, UBR3, UBTF, UCHL3, UCK2, UNC13B, UNC5C, UPF1, UPF3B, UQCR10, UQCR11, UQCRB, UQCRQ, USE1, USP11, USP14, USP15, USP2, USP47, UTP11, UTP14A, UTP15, UTP18, UTRN, VAMP4, VANGL1, VAPA, VARS2, VCAN, VEZF1, VIM, VIPAS39, VLDLR, VMAC, VPS35, VSTM2B, VWA5B2, WASF1, WBP11, WDFY1, WDR19, WDR35, WDR4, WDR43, WDR45B, WDR6, WDR70, WLS, WNK1, WNT1, WNT8B, WNT9B, WRN, WSB1, WSCD1, XAF1, XBP1, XPO1, XRCC3, XRN1, XRN2, YAP1, YBX1, YEATS4, YPEL1, YPEL3, YRDC, YWHAE, YWHAG, ZBED5, ZBTB16, ZBTB20, ZBTB24, ZC2HC1A, ZC3H15, ZCCHC18, ZCCHC9, ZCRB1, ZCWPW1, ZDHHC20, ZEB1, ZFAND1, ZFHX4, ZFP36L1, ZFYVE21, ZHX1, ZIC1, ZIC2, ZIC3, ZIC4, ZIC5, ZMYND8, ZNF106, ZNF148, ZNF318, ZNF423, ZNF496, ZNHIT3, ZNRD2, ZNRF1, ZSCAN10, ZSWIM6, ZWINT
Column: elife-102819-supp10.xlsx-hindbrain-gene

Genes (154): ACTG1, ADAMTS1, ADGRV1, APRT, ARL4A, ATP5ME, ATP5MK, CBX3, CCND1, CCND2, CCNE2, CDON, CRABP2, CYCS, DDX21, DHCR24, DSTN, EEF1A1, EEF1G, EEF2, EFNA5, EIF1, EIF2S2, EIF5, EIF5A, FIGN, FOXA2, FOXP1, FST, GAL, GAS1, GLI1, GLI3, HK2, HMGB1, HSD11B2, HSPD1, LYAR, MCL1, MED13L, MEIS1, MEIS2, MSMO1, MSX1, MTCL1, NDNF, NES, NET1, NKX6-1, NKX6-2, NME1, NMT1, NR2F2, NRIP1, NSA2, NTNG1, NUCLEOLIN, PAPPA, PAX3, PAX7, PCDH8, PDAP1, PDCD11, PEG10, PIGQ, PIM1, PLCH1, PPA1, PPIA, PRDX1, PRDX6, PSMC5, PTCH1, PTCH2, PTGES3, PTH1R, PTMA, RAB34, RACK1, RBBP7, ROMO1, RPL10A, RPL12, RPL13, RPL15, RPL17, RPL18, RPL18A, RPL21, RPL22, RPL23, RPL23A, RPL26, RPL27A, RPL28, RPL3, RPL32, RPL38, RPL4, RPL6, RPL7, RPL7A, RPL8, RPLP1, RPN1, RPS10, RPS13, RPS14, RPS15, RPS15A, RPS16, RPS18, RPS19, RPS20, RPS23, RPS25, RPS27A, RPS29, RPS3, RPS4X, RPS5, RPS6, RPS7, RPS9, SCG5, SDF2L1, SERBP1, SINHCAF, SLC38A2, SMN1, SMS, SOX11, SOX21, SRM, STOX2, TAGLN2, TALDO1, TENM4, TIMP3, TMEM256, TNRC18, TPD52L1, TPT1, TRIM35, VANGL1, WDR43, WLS, WSCD1, YWHAE, ZBTB16, ZFHX4, ZFP36L1, ZIC2, ZIC5
Column: elife-102819-supp11.xlsx-FB_MB-R1_HB-Gene

Genes (58): AUTS2, BATF3, BCL2, BCOR, CACHD1, CDK6, CENPF, CNTNAP2, CTH, DDX1, DDX18, DDX3Y, DMRT3, DZIP3, EIF4G2, FOXB1, FOXD1, GRB10, HESX1, HINT2, IGDCC3, IGFBP5, IRS4, KDM5D, LIX1, MAP1B, MAT2A, MEX3A, MID1IP1, MSI2, MTSS1, OTX2, PDHA1, PHLDA1, PKDCC, PRR5, RAMP2, RND3, SALL2, SCUBE1, SKIDA1, SLC25A5, SLIT2, SP8, SPON1, SRPK1, STMN2, TAL2, TENM3, TMEM132C, TMEM38B, TNKS2, TPBG, WDR45B, ZC3H6, ZFAND5, ZFYVE21, ZRANB2
Column: elife-102819-supp11.xlsx-FB_MB-R1-Gene

Genes (105): ANO1, ARHGAP33, BOK, CALR, CBLN1, CCNE1, CCNI, CD24, CETN2, CFDP1, CITED2, CKB, CNTFR, COX7C, CYP51A1, DBX1, DCLK1, DEK, DHCR7, DLL1, DNAJA1, DYNLL1, EEF2K, EFNB2, EIF1B, ELOVL6, EPHA4, EPHA7, FAM181B, FASN, FDPS, FREM1, GAPDH, H2AZ1, HCK, HES1, HMGCR, HMGCS1, HMGN2, HS3ST3B1, HSP90B1, HSPA5, IDI1, IGFBP2, IGFBPL1, INSIG1, ITGA6, JPH4, KNOP1, KPNA3, LMX1A, LPAR4, MANF, MAST4, MDK, MT-ND3, NHERF1, NKX2-2, NKX2-4, NRG1, OAZ1, OLIG2, PAX6, PDIA6, PFN1, PIM2, PLAGL1, POLR2D, POU3F1, PPP1R14B, PRP4K, RARS1, RCN1, RPL11, RPL27, RPL29, RPL30, RPL35A, RPL5, RPL9, RPLP0, RPRM, RPS11, RPS12, RPS24, RPS28, RPS8, RTN1, SCD5, SCUBE2, SEC61G, SEMA3A, SLC16A3, SLC25A4, SNRPN, SOX12, SREBF2, TARDBP, TECR, TFAP2C, THBS1, TIMP4, TMEM108, UBE2K, USP2
Column: elife-102819-supp11.xlsx-FB_HB-Gene

Genes (88): ACSL4, ANP32B, ARID3A, ARMCX2, ATOX1, ATP5MC1, BOC, CACYBP, CCDC177, CDV3, CNBP, DCTPP1, DKC1, DLC1, DNAJC21, DPH3, DTYMK, EIF4EBP1, EXOSC3, FGFR2, FKBP1A, GART, GLUL, GNL3, HELLS, HES3, HMGN1, HNRNPAB, HNRNPDL, HSPE1, IFRD1, IGF2BP3, IL17RD, IRX2, IRX5, KCNA1, KHDRBS3, KIF1B, LRATD2, MAGED1, MAT2B, METAP2, MYCL, MYLK, NAA10, NADK2, NOP10, NOP58, NR2F1, ODC1, OLA1, PA2G4, PCSK1N, PEG3, PHLDA2, POLR2L, PSMA3, PSMB5, RAN, RBM28, RDH10, RFX4, RPL14, RSL1D1, SET, SLC1A3, SNRPA1, SUMO2, TEAD1, TMEM14C, TOMM40, TOMM5, TOMM7, TOX3, TRA2B, TRAPPC6A, TSEN15, TUBB, TXN2, U2AF1, UTP11, VCAN, VIM, ZIC1, ZNF106, ZNF318, ZNF423, ZSWIM6
Column: elife-102819-supp11.xlsx-MB-R1_HB-Gene

Genes (159): AACS, ABR, ABTB2, ACAT2, ADAMTS9, ADGRL2, ALDH1A2, AMOT, APEX1, APOC1, APP, ARL4C, ARNT2, ARX, ATP2A2, BABAM2, BARHL2, BAZ1A, BMF, BMP4, CBX1, CCDC88A, CDH1, CENPE, CHN2, CIAPIN1, COBL, COL18A1, CRELD2, CST3, DACH1, DBX2, DDX5, DMRTA2, DMTN, DNAJB11, DOK5, EBF1, EDN1, EHBP1L1, EMX2, ESPN, EXT1, EZH1, FAM204A, FBXO36, FDFT1, FEZF2, FGF17, FKBP11, FOXD4, FOXG1, FOXP2, FTH1, GLDC, GNAS, GOLM2, GPC3, GPC6, GRB14, GSC, GSE1, HADH, HDAC6, HDLBP, HHIP, HIF1A, HNRNPK, HNRNPM, HOPX, HSCB, HSPA8, IER5, IQGAP1, IQSEC1, KCNE3, KRT18, LDHA, LDLR, LHX2, LSS, MAF, MAOB, MECOM, MID1, MRPS34, MVD, NAV1, NIP7, NKX2-1, NME2, NRP1, NSDHL, NSG2, NTRK3, NUP62, OSBPL1A, OTULIN, OTX1, PABPC1, PCDH17, PDIA3, PDIA4, PDP2, PDZRN3, PGK1, PIGP, PMF1, PMVK, PPP3CA, PRR36, PRTG, PTBP1, RAB11FIP2, RAB11FIP4, RAX, RBM3, RBMS1, RBPMS2, RPA3, RPS17, SECISBP2, SELENOS, SEMA3E, SEMA6A, SGPP2, SHISA2, SIX6, SLC13A4, SLC27A2, SNAPC5, SOX3, SOX9, SPCS2, SQLE, STARD4, STX17, TAC1, TDRKH, TGIF1, TLNRD1, TMED9, TMEM47, TMSB4X, TOP1, TPM2, TXN, UBE2H, UBL3, UBR3, UTP14C, VSTM2B, WBP11, WNT7B, WNT8B, YWHAH, ZFAND1, ZFYVE16, ZSCAN10
Column: elife-102819-supp11.xlsx-FB-Gene

Paper: PMC11975377 (part 2 of 3)
